Gene lists read by software from the paper's tables and supplementary files (Rummagene). Names were converted to human gene symbols, whatever the organism studied; row order is not kept.

Genes (19): FGF8, FGF9, FGF19, FGF4, FGF14, FGF20, FGF21, FGF11, FGF13, FGF3, FGF22, FGF5, FGF17, FGF12, FGF10, FGF16, FGF6, FGF18, FGF23
Column: main.nxml-Table_1-FGF_ligand

Paper: PMC12828087
